Source: Rummagene, which extracts columns of genes from supplementary tables. Genes are given as human symbols even where the study used another organism, and not in the table's order.

Genes (11): KLF8, MTA2, TCEAL1, ZEB1, AFP, HOXB7, ANGPT1, PIK3CB, GAGE1, GAPDH, EGFR
Column: main.nxml--Gene
Caption: calculated using the 2−△△Ct method. The primers used in this study were listed in **Table 2**  The Primer Sequences for qRT-PCR AnalysisCirc-UBE2D2ReversemiR-1236miR-1287HOXB7MTA2ZEB1KLF8AFPp21PIK3CBANGPT1GAGE1CD105ATF6αEGFRGAPDHU6

Paper: PMC6657235
